Source: Rummagene, which extracts columns of genes from supplementary tables. Genes are given as human symbols even where the study used another organism, and not in the table's order.

Genes (5): CACNA1E CXCL8 DPYSL5 ITGB8 VEGFC
Column: ijms-21-07814.nxml--Outlier_Gene_from_PCA
Caption: IL-7, were found to be related to related to TCR signaling, as shown in **Table 5**  The outlier genes shown in Figure 4 that are involved in TCR signaling. The data were generated through RNA sequencing of samples for the no cytokine, 000, 200, 020, and 002 conditions, and the listed genes were identified from that set through principal component analysisPIK3CASHC1SLA2SOS1RASGRP2CRMP1FLNA

Genes (7): CRMP1 FLNA PIK3CA RASGRP2 SHC1 SLA2 SOS1
Column: ijms-21-07814.nxml--CD4_Naïve_TCR_Gene

Paper: PMC7659484
